Paper: PMC10318440
Source: Rummagene, which extracts columns of genes from supplementary tables. Genes are given as human symbols even where the study used another organism, and not in the table's order.

Column: Table3.xlsx-Sheet_1-Unnamed_1; fchem-11-1179956.pdf-2-Symbol
Caption: Click here for additional data file
Genes (20): PTK2 ERBB2 CXCR4 AKT1 ESR1 PTPN11 HIF1A LYN HSP90AA1 IGF1R MMP9 MAPK1 CCND1 VEGFA STAT3 TLR4 SRC PIK3CD EGFR PIK3R1

Column: Table2.xlsx-Sheet_1-Table_S2_Target_sets_involved_in_UTIs_treatment_with_SJT
Caption: Click here for additional data file
Genes (250): ADRA2C TYR PTK2B GLRA1 DUSP3 P2RY12 NFE2L2 MYLK SERPINE1 CISD1 HPGD SLC5A4 CXCR1 MPO AXL PTPN1 AKR1A1 FGR GRM5 ERBB2 NQO2 MMP3 POLB CLK4 IGF1R KDR HSD11B2 IP6K2 TOP1 SLC5A2 ARG1 SCN4A PIK3CG CDK2 CDK5 ESR2 APEX1 FLT4 FAAH MMP13 PDGFRB S1PR5 BRAF SRC SQLE TLR4 RORB CA14 MAOA ESR1 MMP2 MDM4 EGFR NPC1 PIM1 CHRNB4 HSD17B2 RPS6KA1 CACNA1B GSK3B RECQL AKR1C3 AVPR2 F2 GLO1 FCGRT GPR35 CA1 MAPK1 KDM4E SMAD3 DRD4 CHRM5 HTR2C CA13 AKR1C1 SCN2A INSR ADORA2A HSP90AB1 CCNA1 AURKB ACHE PKN1 ALPL CHRM3 PTPN2 PTK2 ERN1 PIK3R1 MPG CA5B PDE3A ABCB1 PTPN11 MAP3K5 DAPK1 PYGL XDH CTSD MAPT PTPRS FPR2 ALOX12 CAPN1 ADRA2A GRIA2 CYP1B1 AKR1B10 NR3C2 F13A1 YES1 CNR1 PRKCD EGLN1 CAMK2B AKR1C4 GRK5 ALOX5 GRIN1 FUT7 SYK GPBAR1 NR1I2 SCN3A FLT3 SLC6A5 DRD2 SLC5A1 IDO1 CYP19A1 APP CNR2 PRKCZ STAT3 S1PR3 PSMB2 KDM1A CDK4 CA7 TSHR CHRM2 CSNK2B PLK1 ANPEP PIK3CD NFKB1 CCNA2 HIF1A GALNT2 CA12 SLC2A1 RET HDAC5 TFPI PTGS2 NEK6 HSD17B1 ABCC1 DPP9 RXFP1 AKR1B1 ACACA SMN1 POLH NTRK3 NMUR2 CXCR4 QRFPR CA2 CHRM4 AHR PTGS1 DPP4 ELAVL3 KLF5 NUAK1 PLA2G1B GGPS1 CTSB POLI TOP2A CA4 ADAM10 TDP1 CYP3A4 CHRM1 PSMB1 TRIM24 AURKA AKT1 RPS6KA3 TERT HSD17B10 MMP1 ESRRA HSPA1A ADORA1 C5AR1 ABCG2 CHUK OPRD1 GLS VEGFA RAB9A GPR6 MET MIF GBA1 AKR1C2 FFAR4 CA5A TTR PIN1 S1PR2 AOC3 BACE1 CSNK2A1 NOX4 EPHB4 PGF SLC22A12 NPSR1 ALK TEK CAMKK2 CA9 MAP3K8 CA6 PLK4 CDK1 HDAC2 AAK1 LMNA MMP9 FPR1 SLC28A3 PIK3CB PTGER1 CES1 PDC NEK2 THRA ALOX15 HSP90AA1 CA3 PDGFRA LYN DPP8 ALPI

Column: Table2.xlsx-Sheet_1-Unnamed_2
Caption: Click here for additional data file
Genes (516): LGALS3 STAT3 RORB DAO P2RX3 FFAR4 TTR ADRA2B CFTR BCHE WEE1 GPR35 MMP14 ABL1 VDR SLC22A12 ACHE TAOK1 NTSR2 CA2 ADRA2A CA3 ALOX5 AVPR2 LDHA CA5A GLO1 HSPA5 IP6K2 NFKB1 PRKCG FABP2 HDAC2 AKR1A1 ESR2 S1PR4 MC4R NQO2 SLC37A4 PARP1 IMPDH2 MTOR FAAH TSHR CAMKK2 MET PLK4 GSK3B KLK1 SMN1 AAK1 SLC40A1 SCN9A F10 KIF11 SHBG SOAT2 HRAS ROCK1 SLC28A2 METAP2 STING1 F3 CYP2C19 MMP7 ADORA2A OR51E2 PLA2G2A THPO HSD17B10 FGF1 VCP FCER2 BACE1 TERT CDK6 PTGS1 EGFR RAF1 SLC5A1 SIRT2 PDGFRB CHRNA7 PRKCA FKBP1A ALDH1A1 TDP1 CCNE1 EIF2AK3 PTPN2 CHRM3 COMT CYP3A4 QRFPR CYSLTR2 PI4KB ERN1 RAD52 ANPEP MCL1 HDAC7 LYN PRSS1 GALNT2 CAPN1 CHRM2 PTPN1 PIK3CA NFE2L2 MAPK14 CHRNB4 PRMT5 HCK DPP8 HDAC8 HDAC6 TYMP IDO1 SPHK1 DUSP3 MAOB MGAM F2 CLK1 CTSL ESRRB DRD3 PDE7A NMUR2 TP53 TDO2 KIT DRD2 PGAM1 FASN P2RY12 ALOX12 EPHB4 SLC5A4 KDM4E LDHB BRD4 CDK2 HPRT1 SSTR1 FABP1 GRM5 DHFR AHR SLC6A2 NEK6 CA12 HSD17B1 SYK ST3GAL3 TYR DPP4 SRC MAPK1 SERPINE1 HSPA1A HSD11B1 AURKA ADORA3 PRKDC CXCR4 MMP8 CISD1 CAMK2B ALPG PTK2 DYRK1A TEC ACACA CHEK1 PRKCB HDAC9 DRD1 ESRRA STAT1 HTT APH1A NUAK1 ARG1 FPR1 THRB HK2 PIK3CD SLC6A5 BCL2 SSTR3 MARK3 ADAM10 DUT AKR1B10 PIK3CG UPP1 MAPK9 EPHX1 ALPI CNR1 PTPN11 CA14 PTPN7 FUT7 SAE1 AKR1B1 ASNS BRDT TBK1 GRK5 MAP3K12 HDAC11 NT5E OPRD1 CXCR1 LGALS9 CDC25C PIK3CB PSMB2 ALOX15 TFPI SLC9A1 CHRM4 CDK1 CPT1B CBX4 CNR2 MTNR1A BRAF FGF2 SLC6A4 CYP1A2 SLC2A1 ADORA2B JAK2 HPGD CHRM1 FBP1 XDH CA13 FYN HDAC3 PTAFR TACR1 CACNA1B CDK4 MAOA FCGRT ALPL CD81 ELANE MTNR1B OPRK1 CCKAR DRD5 CA5B MAP4K2 SCN3A FABP4 NOX4 HTR2C CHRM5 HDAC10 LTA4H ELAVL3 GGPS1 HSPA8 FLT3 TBXAS1 KCNH2 PSMB1 DCUN1D1 ADRA1B TRIM24 AR PRMT1 HTR7 PPARD NAPRT ERAP2 AKT1 MPO SLC5A11 SCN2A NR3C2 PTGER1 PDE3A MMP3 PIM3 HPSE PDK1 APEX1 FUT4 ABCC1 KDM1A PLAA UGT2B7 SLC29A1 SSTR5 PSMB5 HSP90AB1 TNKS2 NADK PTPRF CASP1 RELA GRIA2 LNPEP SLC5A2 GPR17 HSD17B2 MAP3K5 MMP1 CYP1B1 CHUK PIM1 ADRA1D TGFBR1 RET CES1 NPC1L1 RAB9A MYLK AKR1C3 GBA1 GRM1 S1PR2 GRIN1 PTGS2 CTSB RORC TBXA2R TAOK3 MAP3K14 NOS3 JAK3 AKT2 CETP CCR1 SCD FTO GSTP1 DPP7 MMP12 PROC MMP2 PYGL MMP13 FABP3 GLRA1 PIM2 HIF1A L3MBTL1 THRA MDM4 PTP4A3 GRK6 ADA MAPKAPK2 F13A1 NOS2 ABCB1 EGLN1 CYP2C9 CRHR1 DPP9 IGFBP3 SLC6A3 CA6 AKR1C4 LCK SSTR4 GAA S1PR3 IL2 IDH1 NEK2 NR1I2 ADRA1A CA4 GCK SOAT1 CLK2 PNP GCGR TMPRSS6 CSNK2A1 PLK1 PLA2G7 GSR ABCG2 DHODH AKR1C1 FABP5 QDPR SCN4A YES1 GPBAR1 MAP3K8 F7 PPARG CBR1 TOP1 ROCK2 IGF1R MIF CA9 SQLE GLS HSP90AA1 CXCR2 VEGFA TEK CLK4 PTK2B MAP2K1 MMP9 HDAC5 ITGB3 ACP1 ADK PKN1 KDR KEAP1 PIK3R1 RPS6KA2 AURKB AKR1C2 CDC25B MME DRD4 OPRM1 RECQL PRKCZ HSD11B2 SIGMAR1 PDE4B NPC1 PGD ADAM17 AMY1A HK1 YARS1 DAPK1 TLR8 ESR1 AXL CCKBR GAPDH ERBB2 HDAC1 ADRB1 PTPRS C5AR1 PDE4D AOC3 CDK5 MCHR1 MAPT POLB CTSK BMP1 FFAR1 CTSD DNMT1 FLT4 IMPDH1 KCNA5 RPS6KA3 RPS6KA1 KLF5 GPR6 MPI PRCP ADRA2C PRKCD CA1 LMNA S1PR5 FPR2 TRPV1 TOP2A NOX1 CSNK2B SLC28A3 PIN1 KLK2 LIMK1 ADORA1 SSTR2 APP AHCY TLR4 NR1H3 TNF GPR84 FUCA1 MGMT INSR RXFP1 PDE5A PLAU PDGFRA TNKS PPARA CA7 FGR CD38 HTR2B PLA2G1B CYP19A1 ALK GABRA1 NTRK3 DYRK1B

Column: Table2.xlsx-Sheet_1-Unnamed_6
Caption: Click here for additional data file
Genes (206): CXCL10 ITGAM PKD1 GZMB VIM DNAI1 RTN3 POMC NLRP3 SELE FCGR2A CCL18 PLAU MEFV CXCL8 PLEKHB1 NT5C2 MBL2 LARS2 ACCS ACKR5 RECK INSR SELPLG IL1RN TLR2 TLR5 CCL20 CCR2 PTGS2 PACC1 PTK2B DNAAF3 SFTPA2 LCN2 RNASE7 RRH NPHS1 ZGPAT SFTPD AZU1 LARS1 CRK NOS2 SERPINF2 MPO REN PRF1 MMP7 CCL5 TLR4 TBX18 AR SLC14A2 RNASE1 CD36 SCT HAVCR1 VDR SFXN1 GRAP2 CXCR2 IL1B IRF3 CXCL12 CCL2 MPL HIF1A F5 TGFB1 SAFB HSPA1B NHS SAT1 YME1L1 ADM ACE PLA2G15 KCNMA1 GLI2 DERL2 LBR OXA1L UTS2R CYLD PFKFB3 TOP2A SUMF2 PECAM1 TLE1 EFEMP1 HEXA CABIN1 CUL9 PTX3 KLK3 CHRM3 ALB MARCHF10 SCNN1G TLR9 CP AMBP CSF1R RAPGEF5 DAPK3 IREB2 DHFR TSPO CD55 AHSA1 LTA NPEPPS IL6 DEFB4B CD46 ATG16L1 MT-CO1 IL24 MMP1 MICA SOD1 CXCR4 EGFR CXCR1 IL9 TNMD RNF19A MAP1LC3B UMOD MUC7 VEGFA SFTPA1 DPP4 GLP1R HLA-DRB1 EMP1 TRPV1 CHRNE IMMP1L PLAG1 PCYT1B INSRR SLPI ICAM1 MYMX PROS1 PTGS1 MT-CO2 ESR1 HAMP DNAH5 STAT3 SPESP1 SLC5A2 CD248 IL18 HSPD1 LYPD4 BCL2 ACSS2 HSPA14 PCBD1 MMP12 TREM1 PFKM IGF2BP1 GNLY NR3C2 CHI3L1 TNF CORO7 SLC9A6 RARB ELANE ARCN1 CAMP FCGR3A IL22 MAPK1 MAPK14 HMX1 NLRC4 POLDIP2 RBM45 TCF21 AIMP2 CD44 SPI1 PSAT1 BAG1 UPK1B DEFB4A CD226 IL5 LY96 HM13 MYD88 IL10 CTBS CRP POU3F1 MMP9 SERPINB2 IL1A IL17A

Column: Table2.xlsx-Sheet_1-Unnamed_8
Caption: Click here for additional data file
Genes (119): ERN1 PDGFRB TOP1 NFKB1 HSPA1A MMP2 CDK1 PTGS1 MET LMNA HSD17B10 CYP1B1 ALPL SLC22A12 CA5A PTPN11 TEK SLC5A2 PIK3CD APEX1 TYR NR3C2 PTK2B TTR CA9 AKT1 CHUK ABCB1 MMP1 ESR1 AKR1A1 MAOA TLR4 ESR2 CACNA1B PRKCD CXCR4 CXCR1 CTSD CCND1 NR1I2 MPO KDR PIK3CG CHRM3 EGFR APP F2 IGF1R TOP2A PIK3R1 CCNA2 ABCC1 SLC2A1 XDH MAPT CDK4 BRAF CTSB GSK3B HSP90AA1 CA2 AVPR2 AXL EPHB4 RPS6KA3 GPR35 C5AR1 ARG1 ACHE FLT4 TERT GLS SERPINE1 MMP9 SMN1 VEGFA CNR1 ABCG2 FLT3 SRC DRD2 NPC1 ALOX5 DAPK1 ANPEP CYP3A4 SMAD3 PTGS2 RET MAPK1 MIF ERBB2 MYLK CYP19A1 CAPN1 PTK2 CDK2 INSR HPGD HSD11B2 IDO1 HIF1A NFE2L2 LYN SYK PLK1 SLC5A1 ALK MMP3 AHR GBA1 DPP4 ADORA2A PDGFRA AURKA CHRM2 STAT3 HDAC2
